Paper: PMC12524394
Gene lists read by software from the paper's tables and supplementary files (Rummagene). Names were converted to human gene symbols, whatever the organism studied; row order is not kept.

Column: ijms-26-09426.nxml-Table_5-Target_Gene
Genes (5): CREB1, DDX4, HTT, NTN1, PRDM14
